Paper: PMC8760649
Gene lists read by software from the paper's tables and supplementary files (Rummagene). Names were converted to human gene symbols, whatever the organism studied; row order is not kept.

Column: 12864_2021_8289_MOESM1_ESM.xlsx-Table_S1-Unnamed_5
Caption: all 258 Chinese patients with lung carcinoma in the cohort are summarized in Table **1**  Additional file 1: Table S1-S4
Genes (11): ALK, BRAF, EGFR, ERBB2, FGFR1, KRAS, MET, NRAS, PIK3CA, ROS1, TP53
